Gene lists read by software from the paper's tables and supplementary files (Rummagene). Names were converted to human gene symbols, whatever the organism studied; row order is not kept.

Genes (24): ADGRF1, ADGRF5, ADGRG1, ADGRG2, APLNR, CCR5, CCR7, CX3CR1, CXCR2, CXCR4, FFAR1, FFAR4, FZD7, GPER1, GPR137, GPR176, GPR34, GPR35, GPR87, GPRC5A, LGR5, NTSR1, P2RY2, WLS
Column: 12967_2025_Article_6851.nxml-Table_1-Name

Genes (12): ADGRF1, ADGRG2, APLNR, CCR5, CCR7, CX3CR1, CXCR2, CXCR4, GPR176, GPR35, P2RY2, S1PR1
Column: 12967_2025_Article_6851.nxml-Table_2-Name

Genes (7): CCR2, CCR5, CXCR2, CXCR4, GPER1, S1PR1, SMO
Column: 12967_2025_Article_6851.nxml-Table_3-Target_GPCR

Paper: PMC12330062
